Paper: PMC6731219
Source: Rummagene, which extracts columns of genes from supplementary tables. Genes are given as human symbols even where the study used another organism, and not in the table's order.

Column: 41467_2019_11770_MOESM4_ESM.xlsx-Sheet1-Unnamed_7
Caption: To characterize the landscape of somatic retrotransposon insertions in CRC we applied TraFiC**1**  Supplementary Data 1
Genes (69): LRRTM4 ITGA1 OR2C1 APC OTOGL SLC35E3 C4orf17 LRRC8B KCNQ5 CADM1 TRAM1 ZFPM2 SNX16 TACC1 GC FUT9 HSD17B3 XPR1 AFP SEMA3D TCEAL1 SIGLECL1 SCN1A PRSS35 LIFR NOX4 WDR49 VPS53 ZNF831 SLC7A11 XDH CCNT2 HERC1 FKTN C2CD5 FBXL13 NUF2 PDYN RNF152 SLC7A2 CENPK ITPR2 CTSO RBM43 KCNT2 ITGB8 TMTC2 ADGRL4 SCN5A GRM5 OSBPL8 AADACL3 RNGTT VPS8 FAM228B CEP350 LRRC49 CKAP2 ARMCX2 TSHZ2 PEX5L RNF180 SOX11 PIK3CA CERKL B3GLCT TNMD LONRF2 SUGCT

Column: 41467_2019_11770_MOESM4_ESM.xlsx-Sheet1-Unnamed_8
Caption: To characterize the landscape of somatic retrotransposon insertions in CRC we applied TraFiC**1**  Supplementary Data 1
Genes (998): KIRREL3 GPATCH2 KAT2B LMNTD1 RIMKLB EGFLAM GRIA2 SPEF2 SMYD3 RNF168 HMG20A CNTN5 SPRYD7 DOCK3 REDIC1 FAT3 APCDD1 OLFM3 CCBE1 RHOJ PCDH7 FAM135B DACH2 OSBPL6 SNTB1 ANGPT1 PCSK5 PDGFC ABCB11 MEI4 ESRRG CYP4F12 DPP10 SCLT1 NRG1 KCNK2 CWC22 HAO1 JPH1 HCN1 CAMSAP2 PDE4DIP SH3GL3 HTR2C ZMAT4 ATRX CEP128 MAGI3 COL4A6 TRPC5 CD36 MAML3 CLSTN2 ADK KMT2A NWD1 TAFA2 PRKD1 ESM1 COMMD10 KLRG1 AGO1 ITFG1 ACSS3 PROX1 ADGRL3 FRMD4B CNTN6 OSBPL8 ZDHHC15 PYROXD1 PAH VWC2 GOLGA8A PICALM GRIA4 SDK1 WWOX LHX8 TTLL7 PIAS2 GRIK1 EDIL3 MCTP1 B3GLCT NEIL3 PASD1 IL1RAPL2 FAM228B FGF12 HBG2 NAV3 CACNA1D CDH13 PLAAT3 SKAP2 TSHZ2 HDAC9 FARP1 PHACTR1 TACR1 CYP2C9 RUNDC3B ULK4 HCRTR2 PDGFD SLC22A10 ZSWIM2 KCNH7 SCN1A SLC38A1 TBC1D32 SH3D19 SEC13 IL1RAP NBEAL1 TMEM132D PCLO SLC7A9 BMP5 NOX4 THSD7B SPHKAP CDYL2 ANKS1B IQCJ-SCHIP1 PRKG1 ITGB8 CNTNAP5 NDRG4 IQCH DPYD IMMP2L SLIT3 PDE11A CCNT2 CDC14A LCOR ERC2 KSR2 DENND2A C4orf50 NWD2 NKAIN2 CREB5 ADAMTSL1 TAFA1 PCDH9 DLG2 PLPPR4 RBM33 ADAMTS16 DNM3 PACRG VPS35L CES5A HS6ST3 CPS1 RGS6 CLVS1 ROBO1 KHDRBS3 SLC7A2 GALNTL6 NRXN3 DOK6 SGCZ CSRNP3 CPED1 HPSE2 TNMD KCNIP1 LRGUK DYSF TBC1D5 DOCK5 KREMEN1 DNAH9 CPAP SPECC1 SUMF1 CASP8 MYO3B COX7B2 RIMS2 ADGRG4 TXNRD1 FOXP2 SLC43A2 CPNE4 RIMBP2 CBLN2 PCDH15 PBX3 SNCAIP ANKRD44 NBEA METTL15 KCNQ5 CPEB1 AIG1 MTMR9 GPR37 WDFY2 SUPT3H FRMPD4 ARSB FRMD4A ESRRB KLHL13 SEMA5A XPR1 CRISP1 UBE2E2 ROBO2 PDLIM5 MACROD2 SLC12A1 CALCR LRRIQ1 ERICH3 LRRK2 CNTLN ADAMTS6 LPAR4 CTNND2 GABRB1 ADAM23 MARCHF11 BACH2 PLCB1 RSRC1 CPQ RBM26 PTPRQ ZNF804A ZNF385D TIAM1 RNF214 PIEZO2 AXDND1 ADAM2 USH2A CADPS2 KCTD8 ST6GALNAC5 CUL3 DNER EPHA5 C3orf70 FREM2 PPEF1 CAPN13 EIF3H CCDC91 EDN3 TIGAR CDH12 ST8SIA1 FHIT RGS7 GRIN2B ANOS1 LTBP1 BMP6 DYTN SV2C SLIT2 CNKSR2 ZNF536 KCNH8 CADM1 SLC35F4 PLXNA4 SPIRE1 NLGN1 VPS8 IRAG2 GAD2 SPOCK3 SGPP1 HECTD1 MALRD1 TTN IGSF5 AKT3 PHYHIPL GALNT14 ZCWPW2 SV2B PCDH17 NEK6 PAMR1 NKAIN3 CPA3 GRM1 CEP350 TTC6 COL24A1 DCC EPM2A LMO3 NDUFS4 NELL1 RARB SPOPL PKD1L1 COL23A1 DKK2 SCN5A GABRP VWC2L KIFAP3 FBXL13 ZGRF1 MYO16 PWWP3B SPINK9 API5 ITSN2 BCAS3 EXTL3 SCAPER P2RX4 SLC25A31 PHEX MNAT1 ZNF251 EPHB1 APOOL IKZF1 UNC5D VRK2 MERTK DST EPHA7 CNTN1 TCF4 SYT9 ALDH1A2 PPP1R3A YEATS4 ERBB4 NPFFR2 CSGALNACT1 COL1A2 CCDC141 TAFA4 CFAP54 LCA5 STX7 DTNB XKR4 FGF14 TMTC1 BLK TENM1 KCND2 AFF3 ZNF704 SIGLECL1 CFAP47 RHBDD1 KDM4C NDST4 RIMS1 CHSY3 GC ADGRV1 AIM2 HIVEP1 EYS GABRA2 ZNF728 LEF1 RND3 SPRR2B ITPR2 TASP1 NALF1 UBR3 FHL5 ZFHX4 ALCAM CCDC59 BCLAF3 ALLC ADGRL2 MGAT5 PATJ MAL2 NCK1 PLGRKT EPHA4 HTR4 CUBN DNAH11 ABI3BP CLNK CHRM3 FBN2 ARHGAP24 NRG3 STMN2 PDZD2 DYNC1I1 OSBPL9 CNBD1 DSCAM TMEM135 TOX RYR3 RIT2 DENND2C RUNX1T1 ITIH5 KCNT2 HGF TRDN SYT14 ADCY1 SYNE1 ZDHHC14 TMEM117 LRRTM4 TBC1D4 COL25A1 HECW1 LRRC1 HSD17B3 CDH2 NTM EPB41L4A SCN3A CEP162 MCC TRPM3 CAMK4 NELL2 NRG4 KLHL29 ADCY2 NXPH2 ATRNL1 STPG2 TMTC2 ADCY8 TNR RAB39A NR3C1 DNAJC6 KCNJ10 UBE3D SEMA3D MGAM SLAIN1 CCDC171 DLC1 SLC12A8 KLHL1 ABCG8 TSPAN7 C4orf17 ZNF827 CTNNA3 SLC2A13 SLC39A8 WFDC13 TMPRSS11D TRPS1 DGKB AUTS2 ATL1 SORCS3 GAS2 PARD3B PKHD1 MAP2K6 VAV3 JARID2 PBX1 NCAM2 FAF1 ELMO1 OTOGL GPR137B LRFN5 NTNG1 ATP2B4 ZBTB44 NRXN1 CDH11 STXBP5L SLC14A2 GABBR2 SGCG MAST4 HSPA14 LHFPL6 CACNA1E DOCK4 CTNNA2 DYRK4 LAMA2 SLC24A3 OR13A1 ST6GALNAC3 STEAP2 DCDC1 GRM5 ZNF407 LUZP2 ANO2 COL21A1 PLPPR1 TACR3 FBXL7 KIF21A GPC5 CABCOCO1 EXOC6B BRINP1 SACS OSBPL10 FAM228A RBMS3 BNC2 CEP57L1 ADAM12 CCKAR UNC5C HSPA13 EMCN GOSR2 ADAM22 FLT3 NSUN6 INTS6 FBXO8 ANO3 NFASC WDR48 FAM241A PAPPA GRPR MAMLD1 CUL5 BAZ2B LINGO2 TMEM108 GPX6 SEMA3A RNF217 USP24 PDE4D ZFPM2 GPR75-ASB3 ZNF90 NSL1 SOX30 TMLHE GABRG3 GRB14 COG5 OCA2 CDK14 ATP10D KIAA1328 CRB1 RPS6KA2 TFEC SORCS1 C11orf65 KHDRBS2 MID1 RNF150 UBE2U CCDC178 COL14A1 AFF2 BRINP3 MAOA DAB1 MTMR8 CALN1 SEMA6D GXYLT1 PDZRN4 LPAR1 CDCA2 TANC2 RDM1 GALNTL5 ARMH4 PREX2 ZNF675 ARHGEF9 TSGA10 ABCA13 COL6A6 MAGI1 TULP3 ITGA1 NOTCH2 LAMA4 MAP2 FAM227B RASSF8 CENPK LONP1 PIH1D2 COL4A5 BPGM C8orf34 C1orf94 DCLK1 GUCY1A2 ADRA1B ME1 PRMT8 ABCB5 CNTRL CASP10 KIAA1549L LRRC4C ANK2 ZDHHC13 CAB39L ABCA12 SLC9A9 WDR49 NEB MARCHF1 SH3YL1 CRYZ TACC1 EVC2 P4HA1 NDST3 SCFD1 SRD5A1 ODAD2 SLC30A8 SNTG2 CDH9 TMPRSS15 CCDC73 CFAP61 ACSF2 ARPP21 CERKL RORB PRKN PTCHD4 NMD3 C12orf76 TMEM132C XDH DOCK2 CD109 SPATA16 ARHGEF38 ENTPD1 TPH2 KCNIP4 ZPLD1 ASTN2 MCCC2 RCN1 PLA2G4A GCNT2 KCNH1 GNAO1 PTEN GRIA1 ZNF385B CDK8 MYO1D FKTN DNAJC1 ARAP2 BCKDHB PEAK1 CFAP299 LRPPRC GNGT1 FLT1 LARP1B JAKMIP2 ZMYND8 NUAK1 AK9 POPDC1 KIF6 FAM171B ANKRD30B APOLD1 TTBK2 WDR72 GASK1A GYPB HNF4G SLC10A7 COP1 NEK11 PCDH11X ACER3 GSN SAMSN1 AR FILIP1 FLI1 GRM3 RNLS CHST9 LDLRAD3 PIK3C2G FAM20B SPAG16 TMEM178B PTPRG SUGCT MSR1 ABCA6 TSPAN14 CLVS2 STXBP4 STK3 NOL4 LHFPL3 AFP FLG ARHGAP15 SLC15A1 TRIM37 ARHGEF4 RNF130 BAALC RXFP1 SHOC1 BANK1 TSPAN9 FAM110B DAZL NEXMIF ZNF622 PPP1R9A ZNF726 DNAAF11 ITGBL1 SHROOM3 EXOC4 ARHGEF28 CCSER1 SLC35F1 CDH4 UNC79 SCFD2 NEGR1 VWA3B ALK XRCC4 CEP85L CHCHD6 CASK LSAMP LRMDA SCAMP1 OTUD3 AGBL4 GPC3 KIAA0586 SLCO1A2 PDSS2 TMPRSS11A WAPL CNTN4 TMEM232 CHEK1 AEBP2 DGKI KAT7 SCN8A PRIM2 ZHX3 THSD7A MDGA2 MKX LRP1B WASF3 SAMD9 KLHL32 ZNF81 RELN VAT1L CSMD3 ATP2B2 XIRP2 DLGAP1 SNAP91 TENM3 MRPS22 KCNMA1 SLC27A6 CTPS2 ARL15 GRID2 SLC26A7 ADGRB3 SLC17A8 EGLN3 FAT4 FBXL5 BICC1 HYDIN CCDC39 PTPRT STK32B DNAH14 IL1RAPL1 LARGE1 CFAP44 ECT2 KCNQ3 MTUS2 SLC8A1 WDR41 SLC35F3 POSTN CORIN NUBPL RORA NMUR2 GPC6 GRIN2A CNTNAP2 SCP2 DPY19L2 HIPK2 GLT1D1 CDC42EP3 CSMD1 WFDC11 ARID2 SMR3B NXPH1 GALC ASTN1 GIGYF2 RALYL TMEM132E TRHDE DPYSL5 RUNX2 GALNT18 INPP4B DMD FOLH1 GML COL19A1 CCDC122 TBC1D22B DPP6 PLSCR5 NPHP1 DIP2A OPCML EYA4 PEX5L SDCCAG8 MMP16 MRE11 EPHA6 WFDC10B MECOM ANKFN1 TSHR COG6 TLE4 NFE2L3 ZNF804B DTNA LRRC3B KLF12 NPSR1 NUF2 C10orf71 LY9 GTSF1 PXDNL FSHR TNRC6C SVEP1 LRRC8C KIAA1217 DISC1 TMC2 MAPK10 SLC1A2 GPR158 PTPRD KCNMB2 CCDC30 CADM2 NREP NRCAM CDH18 MAP7D2 CATSPERT RABGAP1L RIGI RGS20 FRK GRIN3A ACO1 PAPPA2 CSMD2 COLEC12 ZBBX COMMD1 MAN2A1 ADAMTS20 GRM8 SGCD MAP3K7CL TENM2 VEGFC ZNF521 ADGRL4 MRPS9 WNK3 SOX5 CASP12 TOM1 UNC13C MSRB3 SCN11A RBFOX1 SNX7 AGTPBP1 ADAD1 SRSF11 ADAM32 NYAP2 TMC1 GALNT17 CCDC150 SPAG17 KCTD16 DNMT3B MYO3A MBD5 ASIC2 RPS6KC1 PRICKLE2 PPFIA2 CACNA2D1 CNTNAP4 CACNB2 WWC2 TRPC4 CDH8 DACH1 KYNU LRRC7 GRIK3 CWC27 SLC16A2 SEL1L2 PTH2R ANKRD36C SORD IGSF11 CAPS2 C2CD5 FAM81B CCDC42 ROS1 STEAP1B CYSLTR1 NAALADL2 B3GAT2 MAGI2 ENPP2 RNGTT STRIP2 ATP8A2 CHODL TXNDC5 GRM7 SLC17A1 SEPTIN14 CYYR1 EPDR1 MEPE AMPH HAVCR2 SNTG1

Column: 41467_2019_11770_MOESM5_ESM.xlsx-Sheet1-Supplementary_Data_2_Protein-coding_genes_with_at_least_one_insertion
Caption: Recurrent insertions (at least two insertions) were identified in 333 protein-coding genes (Supplementary Data **2**)  Supplementary Data 2
Genes (1043): UNC5C RTL9 ABI3BP DNAH14 LRFN5 AUTS2 PRICKLE2 PAPPA BMP5 ASTN1 ADAM2 KCNH8 NUBPL SPOCK3 PIK3C2G KCNIP4 NREP DOCK2 GPX6 GRIN2A RHOJ MCCC2 IKZF1 GNAO1 SH3D19 TLE4 NXPH2 DIP2A COL6A6 LRRK2 SLC7A14 IL1RAPL2 SPIRE1 PRKD1 NDST3 SLC30A8 CAMK4 STEAP2 GRM5 CTNND2 LRRIQ1 SPINK9 ZCWPW2 DPYSL5 DLG2 PDLIM5 BLK DPP10 ACSF2 ARHGAP24 NUAK1 NLGN1 DNAH9 ATP10D WFDC10B VAT1L GRIK3 SEC13 PBX3 PASD1 TBC1D32 SV2B CTNNA2 COL19A1 GRIN2B RCN1 CERKL PCLO EPDR1 PTPRT XIRP2 SMYD3 MECOM STK32B ABCA6 MAST4 CRB1 SRSF11 TXNDC5 SH3YL1 CCDC30 MTMR9 LEF1 TULP3 WWOX P2RX4 BPGM TAFA1 ARSB ITGBL1 GOSR2 STEAP1B EYS TAFA4 RBM33 AEBP2 MGAT5 VWC2 ENPP2 GPR158 MAGI1 PTPRD ZNF704 GSN RNF168 C8orf34 SKAP2 GNGT1 DAB1 KCTD16 HAVCR2 PIEZO2 TTBK2 CD36 LRRC3B HSPA14 C4orf17 FAM227B FLG MARCHF11 CORIN TSPAN9 ANKS1B SGCG CFAP61 CFAP44 EPB41L4A BCKDHB NYAP2 INPP4B EPHA4 KIF21A IGSF5 CFAP54 ASTN2 CUL3 METTL15 GXYLT1 PKHD1 RELN SEMA3A CPA3 BICC1 MYO1D CDH9 RBM26 VAV3 TMEM178B GPC6 PWWP3B NEIL3 KIAA1549L NXPH1 HBE1 C12orf76 PLPPR1 ZNF536 DISC1 LRRC8B PCSK5 TRIM37 ADAM22 UBE2E2 UBE2U PTCHD4 ADRA1B SOX5 ESM1 STXBP5L DPP6 ARHGEF38 DCDC1 TPH2 NDST4 CDH2 C11orf65 PLPPR4 CCDC141 FAM135B TACR3 FRMD4B ADGRL4 SCP2 COMMD1 JPH1 KREMEN1 ADAMTS20 CEP128 ARHGEF4 PIH1D2 ACER3 EPHA7 SEL1L2 UBR3 ZNF81 MYO3A BCLAF3 CPEB1 TRPC5 ZNF521 ACO1 KCTD8 WDR49 ADK HSPA13 LHX8 MAPK10 CALCR PLXNA4 RSRC1 AADACL3 PCDH15 ALDH1A2 TBC1D5 ANOS1 SNX16 TMPRSS15 RGS7 INTS12 MDGA2 CAB39L ATRX ROBO2 ADAMTS6 FAM228A C1orf94 SHOC1 NEXMIF FAF1 STRIP2 PPEF1 CAPN13 PBX1 SNTG1 GALNTL6 CNTNAP4 RBM43 ARMH4 CDH8 ZDHHC15 RGS20 MAP2 COP1 CDK8 SEMA5A CTSO SPAG16 LONP1 KCNT2 GRIN3A FBN2 HS6ST3 SLC7A2 TLCD4 GALC HIVEP1 KAT7 ANKRD30B MCTP1 DYTN NFE2L3 DNAJC6 PCDH11X THSD7A SLC24A3 MAMLD1 EYA4 ZPLD1 APC LMO3 ZFPM2 ATP2B4 TCEAL1 AK9 CHEK1 PTH2R CCDC150 GSTCD ARAP2 SCAPER NFASC TFPI2 HTR4 ST6GALNAC3 BRINP1 KLHL32 KCNMB2 COL1A2 EPHA5 SH3GL3 OSBPL6 CEP162 RALYL SLC38A1 ADCY1 LRRTM3 FAM81B FBXL13 KLHL29 SDK1 ITSN2 WAPL EGLN3 EDIL3 MRPS22 PPP1R9A SDCCAG8 SLC22A10 PTPRQ LIFR TRIM22 BRINP3 RASSF8 ZNF728 SAMD9 ANK2 MID1 SCFD2 ATP8A2 BMP6 LAMA2 MSRB3 LUZP2 POSTN MAGI3 CADM2 ARHGAP15 TMPRSS11A GYPB SGCZ ANKRD36C TRAM1 TOX TTC6 POPDC1 SLC14A2 ESRRB TMEM135 PHEX ANKFN1 NAALADL2 APOOL RNF214 SCLT1 WDR41 KIAA1217 ZNF804A TMEFF1 CYYR1 DGKB LRGUK KCNQ3 COL24A1 NEK6 CNTN6 DNER AMMECR1 THSD7B STMN2 KLF12 GALNT18 PDGFC FLT3 HERC1 DACH2 RNF150 RABGAP1L ROBO1 CCDC122 SCN1A CRISP1 CLDN11 CASP8 SRD5A1 CHSY3 PLAAT3 CADPS2 GALNT14 CNBD1 RAB39A ECT2 ERICH3 ABCG8 GRB14 RHBDD1 NELL1 TNMD DPYD TIAM1 ADGRB3 CAMSAP2 IRAG2 GTSF1 FBXL5 LRRC7 NRXN1 FSHR LMNTD1 MRE11 ZDHHC14 COL23A1 CWC27 FKTN CCDC42 TMEM117 GOLGA8A ESRRG SCN11A RARB CCDC91 KHDRBS3 LARGE1 ODAD2 LRRC1 PEX5L MAN2A1 EXOC4 ADGRL2 ARPP21 UNC79 MMP16 VPS8 LAMA4 CEP350 CLVS1 BACH2 KIF6 CPVL SLC35F1 STK3 B3GAT2 LSAMP ZGRF1 RPS6KA2 TMTC1 PLA2G4A ACSS3 CATSPERT MCC ANO2 DSCAM RIMBP2 SPATA16 NEGR1 EVC2 VRK2 CLVS2 TSPAN14 AIM2 LRPPRC SLC8A1 XPR1 TMLHE ZSWIM2 HCN1 ZNF821 MERTK ST6GALNAC5 IL1RAPL1 FBXO8 MAP7D2 FILIP1 ITPR2 DYSF UNC13C RYR3 SOX30 MARCHF1 CDK14 NSUN6 KCNK2 GABBR2 ABCB11 PROX1 UGT2A2 CNTN1 WNK3 EPM2A CHCHD6 TASP1 KCNIP1 CACNA2D1 TNRC6C PAMR1 CDH13 SLIT3 CKAP2 VPS53 WFDC11 API5 GRIK1 SLCO1A2 NPFFR2 LINGO2 SLC25A31 STPG2 NALF1 PIK3CA LRRC49 SUGCT ADAM12 ERC2 OSBPL9 ITGB8 LHFPL3 TMEM132D GABRA2 EXOC6B SAMSN1 SPRYD7 ZNF831 CABCOCO1 GABRB1 SLCO1B3-SLCO1B7 NELL2 ZNF251 GUCY1A2 LRRC8C RNF130 SLAIN1 PRKG1 CD109 ERBB4 TENM1 PAPPA2 TANC2 PTPRG RNF180 PDGFD EDN3 SUPT3H COG6 TSHZ2 GRM3 GRIA4 CREB5 KIRREL3 RIT2 MAML3 PATJ DTNA NKAIN2 CFAP299 NTM FRMD4A CNTN5 CASK WWC2 ANKRD44 PDE4D AIG1 NTNG1 GPATCH2 FRK C2CD5 TMPRSS11D NDRG4 CCNT2 TFEC GIGYF2 NPHP1 FREM2 DST VEGFC ADAM23 SNTB1 TCF4 GC TNNI3K XRCC4 BAALC PIAS2 HPSE2 EIF3H SCFD1 GRIA2 HGF HNF4G RUNX2 SOX11 SORCS3 COL14A1 MYO16 NEB SYT14 ITGA1 LPAR4 PRKN ZMYND8 ADGRV1 IGSF11 C10orf71 FAT4 CHST9 IMMP2L LRP1B HTR2C FARP1 CDH11 RIMKLB EGFLAM RPS6KC1 ENTPD1 GLT1D1 NWD2 CSMD3 TMEM108 TIGAR FAM20B ZNF385B FGF12 EPHB1 CTPS2 CACNB2 SNTG2 AFP OR13A1 TOM1 CNTNAP2 CDH4 LDLRAD3 TBC1D4 NDUFS4 JARID2 MKX ABCA12 RNGTT LCA5 LRRC4C LPAR1 CWC22 FHL5 BAZ2B CRYZ PDZRN4 PXDNL LRMDA ZHX3 KLHL13 TRPS1 WASF3 KCNH1 ZFHX4 ZNF385D DMD CPNE4 APOLD1 HMG20A PRSS35 PCDH17 AMPH AFF3 SLC35E3 WFDC13 ANGPT1 RXFP1 TACR1 TACC1 MEPE FOLH1 SUMF1 KIFAP3 GABRG3 KHDRBS2 MNAT1 HYDIN FUT9 SV2C DGKI CAPS2 PEAK1 DENND2A UNC5D TENM3 NMUR2 TMEM132C KSR2 SCN3A DNAH11 ZNF804B CDC14A KYNU CDYL2 PCDH9 MAOA TRPC4 FPGT-TNNI3K BCAS3 ST8SIA1 SYT9 OTOGL SORD NKAIN3 CNTNAP5 MTMR8 CCKAR PREX2 SLC26A7 SPOPL FAM171B ABCB5 KCNQ5 SLC17A8 RND3 GML DYNC1I1 SLIT2 NBEAL1 SLC12A8 ALLC TLCD4-RWDD3 PRMT8 CCBE1 WDR48 WDFY2 PARD3B TMEM232 CNTLN CACNA1D GRPR VPS35L GRM7 HAO1 ADAMTSL1 MYO3B KMT2A KLHL1 PTEN DNAJC1 PPP1R3A MAP2K6 SEMA6D SLC7A9 RIMS2 GABRP GALNT17 DENND2C LHFPL6 REDIC1 MALRD1 CASP10 NRG1 AFF2 UGT2A1 MTUS2 PDE4DIP COMMD10 HIPK2 PLCB1 GRM1 PACRG SMR3B AXDND1 IAPP KCND2 ADAM32 WDR72 NMD3 SNX7 PICALM GPC3 OSBPL8 TTN CACNA1E HYLS1 ZNF675 HSD17B3 INTS6 ASIC2 NOL4 USH2A RNLS CLSTN2 KAT2B OR2C1 IQCH C3orf70 FAM228B CEP85L COLEC12 ALK JAKMIP2 TXNRD1 GALNTL5 CADM1 SLC1A2 B3GLCT ZMAT4 SLC15A1 CPED1 COL4A5 CUL5 DKK2 TRIM5 SLC10A7 PCDH7 SEPTIN14 CLNK TAFA2 ARHGEF9 ABCA13 CNKSR2 MBD5 ADGRG4 PDSS2 RGS6 ARMCX2 ADAD1 KIAA0586 COG5 DLC1 NUF2 ITIH5 CHODL MACROD2 IL1RAP NCK1 ELMO1 XKR4 AGTPBP1 C4orf50 SEMA3D CBLN2 DOCK3 AGO1 LRRTM4 SLCO1B3 P4HA1 NPSR1 DCC SGPP1 FAM110B ATL1 FOXP2 MAL2 NCAM2 LCOR RIMS1 FLI1 SLC39A8 SLC43A2 PALM2AKAP2 COL21A1 BANK1 ME1 DPY19L2 KLRG1 MEI4 FLT1 CYP4F12 CCDC171 COL25A1 ALCAM TMTC2 ARHGEF28 BNC2 NAV3 SCN5A TENM2 CYP2C9 HDAC9 CSMD2 PHYHIPL PDE11A IST1 NR3C1 CDH18 ATRNL1 NBEA CCDC59 RUNDC3B CCSER1 CCDC178 PUS3 SPAG17 CPAP SIGLECL1 NRCAM STX7 CENPK KCNH7 HECW1 HCRTR2 GASK1A OSBPL10 GPC5 TRPM3 CPS1 MAP3K7CL TRDN MRPS9 DNM3 SLC35F4 TNR LY9 DAZL MSR1 KCNJ10 KDM4C ROS1 RBMS3 GPR137B MGAM SPHKAP TSGA10 TRHDE DOCK5 HBG2 FRMPD4 CCDC73 ATP2B2 SLC7A11 CHRM3 NOX4 CSMD1 TMC2 VWC2L SLC17A1 DOK6 ULK4 CDH12 USP24 SCN8A PDZD2 OLFM3 FAM241A CDCA2 ANO3 ARL15 KIAA1328 CNTRL SCAMP1 ZBTB44 DNAAF11 RUNX1T1 SPEF2 SHROOM3 OCA2 COX7B2 GCNT2 PLGRKT COL4A6 CEP57L1 CNTN4 OTUD3 RBFOX1 SLC12A1 GPR37 OPCML RNF217 RORA NOTCH2 FAT3 RNF152 RIGI APCDD1 GRID2 CSGALNACT1 RORB PYROXD1 ZNF622 NRG3 GRM8 KCNMA1 STXBP4 ZNF827 FBXL7 PKD1L1 ZNF726 DNMT3B CUBN XDH PHACTR1 DCLK1 SLC2A13 ARID2 ADCY2 GRIA1 TTLL7 NWD1 CDC42EP3 NEK11 LONRF2 FHIT DTNB ZBBX DLGAP1 NSL1 LARP1B TBC1D22B NRXN3 MAGI2 SGCD CTNNA3 SVEP1 VWA3B CSRNP3 TMEM132E LTBP1 PPFIA2 SLC16A2 EXTL3 TMC1 AKT3 FGF14 CPQ PAH UBE3D GAD2 CALN1 DYRK4 EPHA6 CYSLTR1 ZNF407 AGBL4 SNCAIP ADGRL3 GAS2 ITFG1 SLC27A6 SNAP91 EMCN TSHR NRG4 HECTD1 AR DOCK4 PLSCR5 YEATS4 CES5A SLC35F3 ZNF90 SYNE1 ZDHHC13 SPRR2B SORCS1 SPECC1 PRIM2 PDYN ADAMTS16 SACS SLC9A9 ADCY8

Column: 41467_2019_11770_MOESM5_ESM.xlsx-Sheet1-Unnamed_1
Caption: Recurrent insertions (at least two insertions) were identified in 333 protein-coding genes (Supplementary Data **2**)  Supplementary Data 2
Genes (1052): SH3YL1 GABRB1 CSMD3 RIT2 MSR1 KCND2 COLEC12 CENPK PKD1L1 CDH12 NEK11 NRG3 MECOM BPGM TNRC6C FHIT HCN1 CYP2C9 RNF130 COG6 VPS8 MGAM EPHB1 PYROXD1 ERC2 ALLC NMD3 MALRD1 CNTN4 CDH8 PATJ HIVEP1 TMEM132E KIAA1217 CLDN11 ACSF2 ZBBX NKAIN3 VPS53 P2RX4 LPAR4 LIFR NLGN1 ARHGAP24 IL1RAPL2 FAM110B CEP162 ABCB11 SVEP1 MAPK10 EMCN SLC22A10 ATP10D LCOR NRG4 FAM81B IRAG2 PACRG SOX30 CALN1 ESM1 DNAJC1 SH3D19 PBX3 AFF2 SNTG1 TMEM135 RNF150 ANKRD36C ABCA12 CYP4F12 FARP1 DACH1 RGS20 ODAD2 KIAA1549L PRKG1 NOX4 CEP350 RBM26 CALCR CASP10 TBC1D32 ARHGEF28 CFAP44 WDFY2 LRRC4C UNC79 TLE4 NPFFR2 RELN OSBPL6 SPAG17 PHACTR1 GIGYF2 FUT9 ROBO1 DACH2 RABGAP1L TTC6 FAM241A RUNX2 CPS1 LHFPL6 OCA2 ADAM23 ITGA1 SDK1 ANK2 TRHDE COL25A1 ITFG1 POPDC1 HERC1 GPR75-ASB3 CPQ TNMD HPSE2 ZCWPW2 RSRC1 ASIC2 LRRC49 NDUFS4 CDH11 ABCG8 ME1 SPIRE1 ZSWIM2 ECT2 CEP57L1 NELL2 JARID2 SEMA6D NOL4 GRIK1 MAML3 GYPB LRRC8C GSTCD C1orf94 TMTC2 TRIM5 WASF3 MCTP1 ADGRL3 TACC1 SCFD2 ANGPT1 ADCY2 AADACL3 ROS1 NEB EYS GALNT14 SV2B SLC12A1 SCN8A DNAH14 C8orf34 CASP8 NDST3 CEP85L WDR49 CSRNP3 COL14A1 COL21A1 OSBPL10 SLC14A2 ULK4 NREP CFAP299 SGPP1 TLCD4-RWDD3 NCK1 OR13A1 SLC30A8 ZMYND8 PTPRG STMN2 FAM171B CNBD1 SLC17A8 SLC1A2 ZNF385D COMMD10 MNAT1 MBD5 INTS6 IKZF1 SGCG WNK3 KCNH7 TMPRSS11A DLGAP1 TMC2 SLC17A1 CPNE4 LSAMP ATRNL1 FBXO8 TMEM232 MRPS9 SLAIN1 KCNMA1 CSMD1 TMPRSS11D SLC10A7 NYAP2 DNAJC6 RNGTT FRMPD4 WWC2 CCNT2 PIEZO2 CPAP NBEA CNTN6 KHDRBS3 COL23A1 SUPT3H LMO3 SEPTIN14 UBE2E2 TSHR SCN3A MAST4 NXPH1 PWWP3B ADAD1 LCA5 FLT3 DYRK4 PPFIA2 OTOGL GPR37 DOCK2 SAMD9 ANKRD44 PHEX MAGI1 FAM228B TSPAN14 HAO1 CCDC39 MEI4 GPATCH2 MAMLD1 OSBPL8 KIF21A MMP16 GALNTL6 FLT1 GSN CDK8 PRKD1 HSPA13 ARHGEF9 PPEF1 B3GLCT SLC24A3 VPS35L PCDH17 ANO3 CDYL2 MAP7D2 GPX6 KIAA1328 MARCHF11 STX7 SKAP2 CWC22 CNTNAP5 TFPI2 TRAM1 CACNA1D DPYSL5 GXYLT1 MDGA2 HTR4 ST6GALNAC5 PDGFC FRMD4B CADM2 PCDH7 LMNTD1 LRFN5 GRIA1 FILIP1 MKX HIPK2 DNER HMG20A C4orf50 PRIM2 ARHGAP15 ARL15 SNX16 SLC9A9 ST8SIA1 MGAT5 NRXN1 ARMCX2 EPM2A TANC2 NWD2 UNC5D XKR4 GTSF1 MAN2A1 JPH1 NALF1 PKHD1 NDST4 VWC2 AIG1 TXNDC5 BACH2 CES5A NFASC ZNF251 SLC27A6 ZNF704 ADCY1 ERICH3 CLVS1 SNAP91 TENM3 SCFD1 DIP2A PTCHD4 SNTG2 PLXNA4 IQCH ABI3BP KREMEN1 RBFOX1 CHEK1 GNAO1 KCNH1 ZDHHC13 ZHX3 CCDC122 WWOX RNF152 PTPRQ RIMS2 ANKS1B KYNU NELL1 TBC1D5 GALNT17 PEX5L CDH18 STPG2 ERBB4 GOLGA8A KAT2B KLHL13 ARAP2 PLCB1 CFAP61 GRIN2A EDN3 MAOA CPVL EXOC4 FBXL7 ASTN2 MAP2K6 SGCZ SLC7A2 SPOCK3 CDH9 TTN CACNA2D1 THSD7B ZGRF1 VRK2 MYO3A INPP4B NCAM2 CABCOCO1 SRD5A1 DST GRM3 ZDHHC15 AEBP2 ZNF521 HECW1 DPP10 ABCA6 ADAM32 KLHL1 DOK6 PRSS35 SCN5A ITSN2 C4orf17 ADAMTS20 EDIL3 KCNQ5 SLC7A14 MTUS2 DENND2A ZNF407 PAMR1 WAPL FLG HYLS1 KLRG1 RAB39A CUL3 TLCD4 CREB5 CLNK MYO1D FBXL13 ZNF831 RUNDC3B ZPLD1 ASTN1 CNTRL ADGRV1 LONRF2 MEPE LRPPRC ABCA13 EPB41L4A SYT9 TRPC5 ESRRG SNCAIP YEATS4 CCBE1 SLCO1A2 PHYHIPL KCTD8 NTM GRIN2B EPHA7 IGSF11 RCN1 BCAS3 OTUD3 ANKFN1 ARMH4 RGS6 DLC1 ADAM22 NFE2L3 ANO2 MYO3B CORIN CTNND2 MERTK CACNB2 PLGRKT RIMS1 APCDD1 NR3C1 LRP1B MRE11 PUS3 NDRG4 PLSCR5 TBC1D22B MID1 RYR3 APC AGO1 NUBPL FAT4 HYDIN UNC13C SCLT1 CPA3 CNTNAP2 CTSO PIAS2 SPINK9 SGCD KLHL32 CDH4 SEC13 BAZ2B SLC8A1 PDE11A IMMP2L KSR2 ARHGEF38 SORCS1 CHN2 SHOC1 GPC3 SLC35F1 ADAMTS6 RNLS TTLL7 RHOJ LDLRAD3 SLC43A2 ARHGEF4 PDE4DIP GRM1 CATSPERT RBMS3 TACR1 WDR48 CASP12 SLC7A11 OR2C1 SPAG16 BRINP3 KLF12 SLC12A8 PAPPA PCLO SIGLECL1 SAMSN1 SPEF2 CNTNAP4 CRISP1 STRIP2 KCNQ3 TIAM1 UBE3D CFAP54 RHBDD1 HS6ST3 RTL9 CTNNA2 ZFHX4 RBM43 OPCML FHL5 POSTN CTPS2 GML SDCCAG8 ALCAM LRRC8B RASSF8 SPECC1 AFF3 GRIN3A TMC1 COL24A1 PASD1 IL1RAPL1 NOTCH2 LRRC7 GAS2 FREM2 CD36 MACROD2 AUTS2 DCLK1 CNKSR2 ATRX GAD2 SYT14 SORCS3 EYA4 AMPH BLK CDCA2 RNF217 CCDC178 ITIH5 C12orf76 CNTLN NSL1 DSCAM KCNK2 PAH ZNF385B B3GAT2 SLC16A2 AFP CACNA1E SLC35F3 EXTL3 NUF2 ESRRB ADGRG4 IAPP PPP1R3A C11orf65 SCAPER TENM1 HECTD1 KCNIP1 SLC7A9 VEGFC PCDH9 FOLH1 NMUR2 ACER3 KHDRBS2 MAL2 RARB COG5 EVC2 LARP1B CPED1 COL6A6 DYNC1I1 CDC14A CCDC141 ITPR2 WFDC13 NEXMIF KDM4C GPC5 LY9 TOM1 GOSR2 CLSTN2 GPR158 ADAMTS16 STEAP1B TASP1 GCNT2 MTMR8 GRID2 RORB TMEFF1 LRRTM4 CCDC59 PDSS2 COX7B2 DENND2C IGSF5 OLFM3 GC ANOS1 DGKI ATL1 DOCK3 RPS6KA2 VWC2L FSHR P4HA1 TPH2 CAMK4 WFDC10B CADPS2 NTNG1 TNR PRKN RIMBP2 RNF214 KLHL29 PRMT8 PIH1D2 DTNA XRCC4 PDE4D RGS7 FAT3 NPSR1 PTH2R ALDH1A2 TTBK2 CCDC150 SLCO1B3 HGF PCDH15 ADCY8 SLC26A7 ZFPM2 KCNH8 GLT1D1 GPR137B TACR3 FGF14 CAPN13 SOX5 LRRK2 PBX1 MYO16 PDGFD DOCK5 CCDC171 TSGA10 CKAP2 DNAH9 GRM8 XIRP2 AGBL4 GABRG3 SCAMP1 RNF168 XPR1 C3orf70 DPYD ZDHHC14 CDC42EP3 SRSF11 ATP8A2 LRMDA FPGT-TNNI3K BMP6 PALM2AKAP2 TFEC EXOC6B SLIT3 AIM2 COL19A1 PREX2 AR PCSK5 PDYN SACS CUL5 TIGAR SPRR2B API5 FAM135B LHX8 DCDC1 CCSER1 VAV3 SCN1A CCDC91 NAV3 ZNF675 LRGUK LUZP2 HCRTR2 DLG2 LRRTM3 TBC1D4 PDZRN4 CHCHD6 DNAAF11 PEAK1 ITGB8 NWD1 CLVS2 DPY19L2 CADM1 SLC35E3 GRIA4 LEF1 KIFAP3 EPHA4 PDLIM5 AXDND1 SHROOM3 NSUN6 CAMSAP2 AK9 METTL15 ALK KIAA0586 KCNT2 WDR41 GABBR2 CDK14 NEK6 CPEB1 SPOPL PTEN SEL1L2 NRXN3 FAM227B GRIA2 TRPS1 RORA CEP128 DISC1 TAFA4 USH2A DTNB CFAP47 LAMA2 BAALC VWA3B ATP2B4 CBLN2 CCKAR TENM2 STXBP4 KCNJ10 CTNNA3 KAT7 EGLN3 TMEM117 EIF3H FAM20B DNMT3B HSPA14 CCDC42 MAP2 TMEM108 C2CD5 ADRA1B ZNF804B NPHP1 DOCK4 SOX11 GRB14 COL4A5 JAKMIP2 DCC DKK2 LONP1 TMPRSS15 SH3GL3 HNF4G CNTN1 CAB39L FBN2 KIF6 TCF4 MRPS22 GPC6 IQCJ-SCHIP1 PCDH11X TMEM132C SUGCT DAZL TRPM3 PTPRD LPAR1 TRPC4 HBE1 GRM7 CHST9 KCNIP4 SPHKAP PROX1 DNAH11 UGT2A1 MARCHF1 LRRIQ1 WFDC11 GRM5 PPP1R9A ZNF81 ANKRD30B SV2C PIK3CA FRK ITGBL1 EPDR1 VAT1L GALC USP24 CRYZ BCLAF3 RNF180 GALNT18 CHODL MCC CSGALNACT1 NEIL3 MSANTD3-TMEFF1 EPHA6 SPRYD7 DAB1 PLPPR4 AGTPBP1 CHSY3 FAM228A KCTD16 SLC25A31 PARD3B AKT3 UGT2A2 THSD7A STK32B GABRP NRCAM DYSF PIK3C2G STK3 ARID2 FKTN MAP3K7CL PTPRT ADAMTSL1 HDAC9 ZMAT4 ACO1 SCN11A ZBTB44 DNM3 RUNX1T1 COP1 BICC1 BCKDHB SLC39A8 TRDN BMP5 TAFA2 DMD MTMR9 ARPP21 PXDNL FRMD4A FGF12 ARSB SNTB1 DGKB ZNF622 CYYR1 ADAM12 TRIM22 IST1 STXBP5L FLI1 REDIC1 TAFA1 CDH2 UBR3 PICALM ST6GALNAC3 NBEAL1 GNGT1 RPS6KC1 ZNF536 GABRA2 HBG2 GASK1A COL1A2 SMYD3 UBE2U WDR72 SEMA3A BRINP1 KIRREL3 SMR3B SLC2A13 HTR2C MAGI3 SCP2 CRB1 RDM1 SEMA3D CASK ADGRL4 TMEM132D RIGI RIMKLB SORD LRRC1 TULP3 SEMA5A COMMD1 PDZD2 ABCB5 ENTPD1 ELMO1 SYNE1 CYSLTR1 DPP6 SLC35F4 LARGE1 ACSS3 PLAAT3 ATP2B2 ZNF827 ZNF821 CDH13 FOXP2 TRIM37 ROBO2 ENPP2 XDH TOX HSD17B3 SLC15A1 GRPR ADGRL2 TMTC1 NUAK1 COL4A6 ADGRB3 FBXL5 TCEAL1 TSHZ2 CUBN NXPH2 PLA2G4A LTBP1 EPHA5 MCCC2 MAGI2 ADK LINGO2 CSMD2 ADAM2 NRG1 CHRM3 CCDC73 BNC2 SNX7 STEAP2 SLC38A1 TXNRD1 RXFP1 GRIK3 CAPS2 NEGR1 SPATA16 LAMA4 RND3 INTS12 APOOL AMMECR1 LRRC3B IL1RAP TSPAN9 SLIT2 CNTN5 RALYL GALNTL5 TSPAN7 PRICKLE2 C10orf71 MSRB3 CCDC30 ZNF804A TMLHE KMT2A GUCY1A2 PLPPR1 ZNF728 NKAIN2 HAVCR2 PAPPA2 FAF1 TMEM178B TNNI3K RBM33 NAALADL2 BANK1 DYTN CWC27 CD109 OSBPL9 LHFPL3 KCNMB2 ZNF726 APOLD1 SUMF1 EGFLAM CERKL ZNF90 UNC5C

Column: 41467_2019_Article_11770.nxml--Gene_ID
Caption: insertions and no clear bias towards tumor suppressor genes or oncogenes was apparent (Table **1**)  Genes from the Cancer Gene Census with two or more insertionsLRP1BERBB4ALKPTPRTPREX2IKZF1GRIN2AAFF3NRG1RUNX1T1FLI1APCFHITMECOMFAT4
Genes (15): IKZF1 APC RUNX1T1 FLI1 PREX2 MECOM NRG1 LRP1B AFF3 FHIT PTPRT ERBB4 FAT4 GRIN2A ALK

Column: 41467_2019_11770_MOESM6_ESM.xlsx-Sheet1-Supplementary_Data_3_Fragile_sites
Caption: out of 21 genes with high probability of being fragile as estimated in another study**3**  Supplementary Data 3
Genes (18): CNTNAP2 IQSEC3 FHIT CHRFAM7A ZNF595 ZNF718 PDE4D LRP1B DLG2 ANKS1B MACROD2 RBFOX1 PTPRD GPHN WWOX DAB1 PRKN IMMP2L
